Source: Rummagene, which extracts columns of genes from supplementary tables. Genes are given as human symbols even where the study used another organism, and not in the table's order.

Genes (16): VPS11, PSMD14, NEDD4L, TOM1, WDR76, AQP9, ACVRL1, RUVBL2, ABCC8, RUVBL1, KCNJ11, OPA1, XPO1, DSN1, TRIM21, ENG
Column: fgene-10-00004.nxml--Propagation
Caption: Specifically, we used a seed set of known TLM genes from Askree et al. (**2**)  Top 30 proteins obtained by the different methods in the telomere-length maintenance case studyVPS2015SSB1SSA1RPN11HHT1SRN21,10CRM1HHT2HHF1HSP82CDC28RNH203RSP5RNH202SSB2RPO21HHF2DSN1MGM1CMR1VPS241,10RVB1RVB2TOM1RPC82SSC1PEP5SRB42HTA2MMS22

Paper: PMC6350446
